Paper: PMC13142975
Source: Rummagene, which extracts columns of genes from supplementary tables. Genes are given as human symbols even where the study used another organism, and not in the table's order.

Column: pnas.2517429123.sapp.pdf-1-NFKBIE
Genes (15): CEBPD IRF2 ABCB4 PTX3 CXCL6 ICOS TNFSF10 IL11 NLRP2 OLR1 CD38 IL6 ALOX5 ELF3 TFF3

Column: pnas.2517429123.sapp.pdf-1-Unnamed_0
Genes (15): OAS3 IFIT3 OASL RTP4 MX2 IFI27 OAS1 MX1 IFI6 IFNB1 RSAD2 IFIT2 HERC6 IFIT1 ISG15
